Paper: PMC10748430
Source: Rummagene, which extracts columns of genes from supplementary tables. Genes are given as human symbols even where the study used another organism, and not in the table's order.

Column: DataSheet_1.docx-1-Gene_Symbol
Caption: age, tumor grade, and TNM stage, whereas the ICGC LIRI-JP cohort had 231 individuals. **Table S1**  Click here for additional data file
Genes (59): ACAN, AGR2, ALB, APOA1, ATF3, BRSK2, BSG, C1R, C1S, CACNA1C, CACNA1S, CASQ2, CAT, CD4, CDK1, CDKN3, CKAP4, DCN, EGF, EPM2A, ESR1, F9, FOXO1, G6PC1, G6PD, GABARAPL1, GBA1, GCG, GLA, GP6, HMOX1, HP, IGF1, IGF2BP2, INS, KCNH2, KCNJ11, LDLR, MAPT, MATN3, MMP9, MYH6, NQO1, NR3C2, PON1, PPARGC1A, QDPR, SCN4A, SEC24B, SERPINA3, SGK1, SGPP2, SLC26A2, SLC2A1, SPP1, SQSTM1, TTPA, TTR, XDH

Column: fimmu-14-1270774.nxml--Gene_Symbol
Caption: The regulatory roles of these 13 genes, primarily engaged in ERS, were reported in **Table 1**  Functions of genes in the prognostic gene signatureGP6CASQ2PON1CD4PPARGC1AGCGGBASPP1SQSTM1CDK1BRSK2G6PDSLC2A1
Genes (13): BRSK2, CASQ2, CD4, CDK1, G6PD, GBA1, GCG, GP6, PON1, PPARGC1A, SLC2A1, SPP1, SQSTM1
